Gene lists read by software from the paper's tables and supplementary files (Rummagene). Names were converted to human gene symbols, whatever the organism studied; row order is not kept.

Genes (542): RNF220 PSD4 XPO1 ZKSCAN8 SLX9 UTP15 GTPBP4 MAGEA4 HNRNPH2 SUPT6H DDB1 THAP4 RPL4 CFAP418 RPL22 CDCA5 NOL9 PSMA2 SUPT5H YBX1 KDM1A MYCBP DDX5 RBM17 TUBA3C TUBB6 KPNA2 DHX15 SF1 RPS10 RUVBL1 RPL7 KIF11 PSMC5 FNBP4 PSMB2 TELO2 PCBP1 TPM3 MAP1B RPL8 H1-1 MRTO4 DNAJB4 TUBB2B ILF2 EBNA1BP2 DDX54 CDC37 PPIL2 INA PSMD1 HSPH1 CT45A5 NUP214 KLF16 RPS15A MSH2 PAICS TUBB4A HSPA1L PA2G4 OTUD4 MAGEC1 RPS26 STUB1 LRRFIP2 POLR3A RPS13 MAP7D1 RUVBL2 RPS16 JAG1 STK38 EFTUD2 ZSCAN25 MTREX SENP5 RPLP2 MLLT11 LUC7L2 BAG5 TTC27 RPL18 SCAMP3 LMNA PSMD14 RPS23 UTP14A RPL26 DNAJA2 SNRPD3 AHDC1 TAB3 HNRNPM FAF1 RPL19 GAR1 GTF2I TARDBP RPP40 HEMGN BCCIP HSPA1B HCFC1 CHN1 RPSA COPB1 PELP1 RPS25 NAT10 RSBN1L ZFP91 SMARCA5 HASPIN POLR1B DDX24 HBA1 AATF RPS27L KPNA3 H1-2 SAGE1 ATF7 ATP6V1H RPS3 ZNF281 RPL23 RPL21 BRD9 GTF3C3 LUC7L H2AC12 CORO1C MGA TPM2 PLEKHG4 RPS6 RPL23A HNRNPH3 DYNC1I2 LIMA1 MAGEC2 RPS24 RPS15 POLK LEMD2 NOM1 TUBA1B ELOC AMBRA1 MTO1 CCDC8 POP4 NCBP2 SF3A3 PRPF31 TTLL4 INTS3 CCT4 G3BP1 HSPA4 SNRPD1 NACA CAVIN1 NUFIP1 FIRRM RPLP1 RPL28 RPL7L1 RPLP0 ACTN2 MAGEA3 TUBAL3 MSL1 GTF3C5 ACTG1 CSNK2A2 RPS27 RPS20 PPAN RPL14 MLF1 ZBED5 WAPL PPP1CA SNRNP70 PPP1R9B PABPC4 DNAJB6 ZNG1A HSP90AA1 RPL10L RPL26L1 IPO13 CAVIN2 CSE1L MASP1 SNRPE ANLN TUBB RPS14 WDR55 ACTR3 ELP1 LYAR GNAS FIP1L1 GNL3L RPL35A ZNF146 FLII CPSF1 ZNHIT6 TMEM165 SMARCA1 CCAR2 CHERP PSMD3 PPP6R1 RUNX1 HNRNPU RPL35 PRPF8 XRN2 PFKP HBB PPP1CC ACTC1 DDX3X COPG1 SINHCAF SF3A1 YTHDF2 RPS3A TUBA4A MATR3 RPL13 YBX3 HSP90AB1 NR2F2 RPS18 DNAJB1 ZBTB24 ZNHIT3 SRSF7 NOP56 FANCI LARP4B BCOR EIF2B4 MSL2 RCL1 VTN PINX1 IFRD2 FUBP1 CTCFL CDC45 RPL27 BRIX1 ORC5 RBM39 CDCA2 TUBB3 PANK4 LYPLAL1 KPNA4 RPS4Y1 RPL7A NUCLEOLIN TRIM28 DBN1 RPP14 NIFK ACTA2 GFI1 SERBP1 RFX1 YLPM1 AKAP8 ZC3HC1 LSM4 CCT7 RRP15 BBX TFG TEX10 RPL13A E4F1 RPP25L PSMC2 LAS1L ILF3 TMEM132A PPM1F ZC3H18 GTF3C2 EEF1D SMG7 EEF1A1 RPL15 PGPEP1 GNL2 E2F7 HSPA2 DDX17 VCP PARP1 RPP30 GNL3 DHX9 GFI1B SUGP2 PPP1R12A HIC2 GON4L INTS4 DNAJB8 RPL12 UBAP2L CFAP20 MAPK6 HSPB1 CCT8 ZKSCAN1 DES CAD POP1 KRR1 XPOT RPL10 ZNF148 NUP188 RPL34 TCERG1 MMS19 ARHGAP11A FTSJ3 EIF6 RSL24D1 RPS28 RPL31 B4GALNT1 CSNK2A1 RPL11 MCM4 HJURP RPL17 HSP90B1 PRAME RPS4X HSPA8 RPS12 SPECC1L SNRPD2 WDR36 NUP50 RIOK1 PCNA MAGEA9 HNRNPUL1 HNRNPF BAG2 RPL38 CD2BP2 RING1 MAGEB16 COPA ISYNA1 HNRNPC UTP14C ALDOA ESYT2 NFIL3 WDR77 RPS21 JUN WDR76 BAG3 AKAP8L TAB1 DNAJC7 HNRNPK BLM TUBB2A KPNB1 CDK1 HNRNPH1 RPP38 CLSPN AHCTF1 RPS19 NUP62 APOC3 SSRP1 MAGED2 EIF3D RPL3 RPS9 ZNF24 DIMT1 TUBA1C ECPAS RBBP4 DNAJB5 HSPA5 STARD8 RPL27A FANCD2 RPS11 RPL24 TUBB4B MPHOSPH10 ZNF326 PPP6R3 GPATCH4 RPS19BP1 SNRPB XPO5 PPP6C RACK1 EXOSC7 DDX21 SENP3 TUBGCP2 H2BC9 LDB1 NOP14 RFC4 PRPH TMEM33 MAP3K7 ACTN4 SLU7 PABPC1 RPL37A EXOC2 FBL RPL30 NOP16 RNF2 TRIM66 THRAP3 CLNS1A HP RFC2 DNTTIP2 PSMC4 SSBP3 RRP12 VIM NOP58 SSBP2 EEF2 PCBP2 TCP1 RPL29 TCF12 ZNF574 MASTL PRDM10 RFC5 TBR1 RBM10 SNRNP200 BMP2K HNRNPD ZFPM1 WIZ RPS29 HDAC2 YY1 UBA52 RPL9 CSNK2B MCM7 ZYX HNRNPCL2 TRMT1L GAPDH U2SURP CCT3 ARL1 NPM1 BAP1 CBFA2T3 ZBTB35 LYZ DDX56 ALAS1 MYBBP1A FARSA RPL6 NPM3 RPS4Y2 HDAC1 PDLIM5 SCAF11 SKP1 CCT2 IQSEC1 RPS17 CCT6A CUL2 HSPA4L ACTN3 BAG1 ABT1 CALU CPSF6 REXO5 H4C1 PRMT5 HBZ RPS2 PFKL AAR2 RPS8 KLF1 RPL5 MKI67 PGBD1 WT1 UBE3C LARP1 SF3B3 PCGF6 ALYREF NUP107 H2BC3 RPS7 RFC3 NUP93 SNRNP40 KCTD5 DNAJA1 COPRS RSBN1 RMP64 MSH6 RPS5
Column: pgen.1008463.s018.xlsx-NPM-MLF_peak_3-Gene_Symbol

Genes (473): BLM SRPK1 SP100 ZCCHC8 RRP12 RPP25 RPP25L RPS6 SUZ12 KDM2B HSPA5 RIOK2 RNF2 HP1BP3 ALYREF HNRNPUL2 ZNF653 CCDC86 PARP1 RPS15A NOL7 SRSF1 RPS25 CDK13 GZF1 KIF2C HNRNPU CAVIN1 TENT2 PBRM1 NOL9 FXR2 MAP7D1 RSL24D1 PUF60 NOP53 TUBB1 UBAP2L RPL15 POP7 RPS8 KDM1B YWHAZ DDX10 DDX5 EME1 PRPF19 INO80D BYSL TSGA10 ZNF638 SMARCC1 MYBBP1A VIM H2AC4 ZBTB21 SUGP2 NOP2 RCL1 SERPINF1 INO80E TBX10 TFAP2D H2AC1 HNRNPR PRDX4 ATP5F1A HSP90B1 PABPC1 SP110 GNL3 COIL DDX56 LAS1L AZGP1 BARD1 TEX10 SMARCC2 ZNF335 WDR18 BOP1 DDX23 COL14A1 RPL23A RBBP5 H1-5 RPL10L SATB1 C11orf98 RTL1 HJURP NFRKB UTP14A RPL28 MAGED1 KRR1 TOP1 POLK POP1 PARN CCNK CCAR2 RPS9 PCBP2 COL1A1 MIDEAS PRDM10 DCAF15 TAF1C CSNK2A2 TRMT2A CTCF H1-2 WDR76 SCAF11 H2AC7 TEK RPP40 IMP3 TUBB4A RUVBL1 FRMPD3 PRSS3 ESPL1 PATJ NOP16 ALDOA MSL1 GAPDH THRAP3 RPL17 HNRNPC KPNA1 SFPQ DDX50 F5 RCOR1 TAF1A DDX52 RSBN1L GSDMB POP4 RPS15 RBMX PRMT5 RPL10A RRS1 ZC3HAV1 RPL18A KIF11 GATAD2A RCC2 RPL14 BAZ1B ZNF579 NOL12 H2BC3 HSPA1A MSH5 CHAF1B REPIN1 TUBB2A SEMG1 OBSL1 ZC3H11A ZFR HDAC1 ORC1 LYZ FTSJ3 BRIX1 ZBTB43 IDH2 CSNK2A1 ATF2 U2AF1 EEIG2 BLMH CDSN WDR12 DHX37 RPL35 ZNF768 PLD1 CCT4 ANK3 HNRNPF TSR1 SMARCD1 NOP56 RFC1 AFP RRP8 ZMYND8 KRI1 XRCC5 KRT5 DAB2 EEF2 RPL18 RPL19 XRN2 GTPBP4 RSBN1 PHF10 PHLPP1 ZNF771 TRIM28 CAVIN2 RIOX1 SMC1B RPL31 REXO4 CFAP210 RSL1D1 YBX1 TKT SMARCB1 EFTUD2 SMARCA5 ZEB2 CST6 USP7 RPL7 SF3B3 H1-0 RPL3L EZR E2F7 SRFBP1 SMARCD2 FAF1 PPAN HNRNPCL3 CBX4 VTN FUS RBM28 GTF3C3 TUBA4A EIF6 ITIH2 C3 PES1 RPL4 DNAJC9 RANBP9 MOV10 ABT1 RING1 PHF8 VGF HNRNPA2B1 SEMG2 IKZF1 HSPD1 PRPF31 ADAM10 CEP295 NOSTRIN CATSPERT RPL8 HIC2 RPS3A RPS26 MSN NSUN5 AKAP8L SERPINC1 HSP90AB1 OGFR RPS24 GNL2 SRP14 RPS3 INO80C RBM27 RPL3 ATF7 NOP14 ACTL6A DIMT1 HNRNPUL1 RPS4X NONO ZSCAN25 FBXL6 HSP90AA1 CT45A1 DNAJB6 XRCC6 H4C1 PNN BMS1 GTF3C5 H1-1 EEF1A1 LTV1 RPL29 SEZ6L2 NOP9 ACTR5 RPS16 DDX18 NIFK RPS11 RPS14 EIF4A1 TRIM21 ZBTB24 ZFP91 MATR3 ENO1 RPL21 TCHHL1 TUBB3 MTREX KPNA3 PELP1 HSPA8 DDX21 VCP ZFX RPL27 PHF2 TARDBP TAF1B GNL3L H1-10 RPS7 DDX41 DLST RPL23 KPNA2 EMG1 DDX31 UBTF RPL26 PCBP1 H2BC1 ZNF326 RPF2 RPL13 RPL26L1 WIZ CAT TRA2B MTX1 RPL12 RBM14 PRPF6 H3-4 PHF6 RPL7L1 PKM INO80 DAXX NPM1 APOE DDX27 PRPF4 CLASP1 HNRNPH1 L3MBTL2 DHX15 NPM3 RPL7A UBA52 MTA1 HNRNPK DDX17 PWP1 ACTA2 NOP58 LUC7L RPL10 ACTR8 NSUN2 MAGED2 RPL24 DDX24 RPP14 RACGAP1 RPS13 HPF1 RPL13A TBP HSPA2 FAU ZCCHC4 RPS2 CDYL DDX55 SENP3 KPNB1 NKRF LYAR PSMD14 HSPA1L UTP3 PRPF40A NOC4L RPL35A GGCT ARHGEF2 RBM39 TUBB RPP38 TUBA1B RPL30 CCDC59 RPL22 RPL6 RPS23 MEPCE NOM1 TUBA1A MUS81 RPL34 ZNF574 TPRA1 KDM1A EBNA1BP2 EWSR1 DDX3X RUVBL2 COL1A2 PRSS1 CCDC88C RPL27A RMP64 RIF1 HNRNPM CTNND1 PKP3 NHSL3 ACTB HIRA DKC1 SMARCA1 RPL11 NAV3 SYNCRIP EPB41L5 RPS20 SMARCA4 ADD2 HSPB1 HBB SAA4 GAPDHS DDX54 PAK1IP1 ANXA2 HBA1 LMNA SPATA16 PPIA PRDM15 RPP30 NUCLEOLIN RAPGEFL1 RPS18 RPS19 DEK CPSF1 RBM26 SNRPD3 EHMT1 SENP5 MKI67 DHX9 GSN
Column: pgen.1008463.s016.xlsx-K562_NPM-Gene_Symbol
Caption: silver staining (Fig 1A), and the lists of potential interacting proteins are presented in **S1 File**  Complete lists of NPM and NPM-MLF1 interacting proteins identified by LC-MS/MS analyses.(XLSX)  Click here for additional data file

Genes (1271): HAUS6 TSPYL1 GIGYF2 NAP1L1 RBM4B GHSR GTPBP4 NFATC1 CHD4 RYBP ZEB1 PBRM1 CCDC71L FBXL6 DDX5 HIVEP1 PHF6 INTS4 MCM7 ZNF316 RPL23A MAGEA10 DNAJA1 KIAA0319L DHX9 RPS6 THOC3 TUBA1A SMC3 ZNF407 PELP1 RUNX1 TUBB3 HSPA1A GON4L MAGEA9 POP7 CCT8 UNC13D ANKRD30A HNRNPM ARID2 SERPINB6 EBNA1BP2 AFG2B TBL1XR1 HNRNPCL3 FBXW8 RMP64 RCN2 NCAPD3 EFTUD2 TCOF1 WDR76 THAP12 CPSF4 TSPYL2 POLD1 HBG1 FAF1 MYL6B CPSF1 PRPF19 GPATCH2L KMT2A DOCK2 DENND4C PTK2 MTREX RCOR2 ZNF740 BRAF ZMYM2 CSNK2B SMARCC1 RPL7L1 HIC2 RUVBL1 RFC3 PTBP1 TOP2A OBI1 MAX LCOR SP2 PPP6R3 MAP7D3 CBX3 HNRNPU ZBTB35 CAVIN1 ERCC4 UBA52 HEXIM1 EXOSC2 DDX42 APOC3 ELP3 FIP1L1 BAZ2A RING1 TRIM21 NCOR1 EZH2 ZNF106 ZNF335 ZNF646 ECD SNRPD3 SKP1 TFPI PRKDC POLR1B HNRNPF RBBP4 ZC3H18 PRDM15 MICU3 RACGAP1 DDX56 ARHGEF40 SIN3A HOXB9 ZNF609 HBA1 DNAJC6 RPL31 TUBA1B MSH5 CCNT1 UCHL5 DBF4B ZKSCAN4 RPL34 ANAPC5 LDAH AFTPH MAEA CFL1 ZNF142 TUBAL3 PSMB3 SRCAP NIFK ESPL1 TCF20 EIF4E2 SLC26A3 RAD51 STIL HSPA2 H2BC1 SART1 GTPBP2 ZNF598 TOP3A NOP58 WT1 S100A14 H3-4 TMIGD3 KDM1A MAD2L1 TBX15 FARP2 TGS1 RPS6KA6 ASPM ZBTB26 RPL27A NUFIP1 PLK1 TIA1 NOP16 E4F1 IMP3 CAPZB RIOK1 RNF34 XRN2 ZNF777 POP1 BABAM2 HNRNPC PIH1D1 ZNF655 ELF4 ZNF362 NOP9 TUBG1 ETNPPL CASP8AP2 CENPA RAD50 YDJC RSL1D1 SUGP2 GSN SOX5 SAMD1 MSH6 DNAJB4 DDX54 C11orf98 NOL12 MAST3 IKZF4 TUT7 ASXL2 GTF3C5 PRPF6 CHD3 SSB PRAME HSPA4L SCAI NUP93 H2AC1 TRAFD1 GATAD2A TCERG1 C9 LIN37 NR2F2 ZNF384 BRCA2 ZSCAN29 DMAP1 TCF12 ZBED5 BPTF CEP170 CUL7 HDAC1 BCOR EXOSC7 SP100 ZNF460 DHX36 ISL1 MAGEA1 ELAVL1 MAP3K7 ZNF653 RNPS1 CTNND1 ZNF746 AATF MAPK6 HSPA4 SNRPE PLEC MIDEAS ZNF644 ZNF768 WEE1 KMT2E SMARCA5 SRFBP1 H4C1 WDR5 IQCB1 HSPB1 SMARCD1 ALKBH5 SCAF8 RPS11 RSBN1 HK2 GCN1 CCT7 TRIM56 AMBRA1 PRSS3 ZHX1 MLF2 MCM9 OBSL1 DDX24 TNFAIP2 BAG5 ZNF326 STK38 DSN1 NUP160 MAST2 KLF13 TRMT1L ORC1 HOOK3 LIN54 ING5 CDK11A JMJD1C CCT5 PPAN CDCA5 TRIM33 ZNF687 ZBTB11 PDLIM5 NCOR2 GTF2H1 SCGB1D2 HYCC1 CAD TRMT112 NKX3-1 SLX4 SMARCA2 CDC42EP1 SPICE1 ZBTB1 CT45A1 SMTN MAP7D1 ZMYM1 ZBTB39 PHF3 TTK VIM XRN1 NAV1 SSX2IP CAPZA1 SBNO2 CHAF1B TRRAP RLIM UTP3 ZSWIM8 HLTF L3MBTL2 RAPGEF6 TFAP2D H2AC21 U2AF2 PIK3C2A KPNA2 EIF3D SENP3 SLU7 ZNF8 MYB RCOR1 WDR75 FIZ1 RBM27 AFG2A TUBB4A GPATCH4 PFKL YWHAQ RNF2 BRPF1 H1-3 GTSE1 KRI1 MDN1 ZNF280B MYCBP PCBP2 INTS6 CHD7 C18orf21 ZNF276 SECISBP2L FTSJ3 ALMS1 SENP5 HNRNPA2B1 KIF20B AKAP11 EXO1 ZC3H4 PRCC RREB1 POF1B BRCA1 SHPRH LMNA INTS11 C4A FBL SRSF1 SNRNP48 CAMTA2 UBR4 SF3B3 RPL6 UBAP2L GNL2 TCP1 MKI67 H2AC7 HSPA5 COL1A1 ESCO2 AP5Z1 STARD8 ICE2 HSPD1 KSR1 CBX2 MATR3 ERBIN TUBB4B RPP25L NBAS CLSPN BMP2K CRAMP1 CDC7 DDX10 MAPKAP1 BMS1 DKC1 CWF19L2 GTF2I RFWD3 BAG1 RFC4 DPYSL4 EIF3E HNRNPH2 DHX37 TUBB BUB1 POLR1C ZNF672 SYNE2 BLMH NUP153 ZCCHC10 EPB41 RSBN1L ACTB TFCP2 CCDC137 SLX4IP SSBP2 HK1 SERPINC1 SMARCB1 RPL24 CBFA2T3 YTHDF2 ETV6 BBX MSL2 IKZF1 MBD3 RPL13 ZC3H8 MLLT10 SSRP1 POGZ RPS3A NUP50 PPP6C KIF2B ZNF121 RMI2 TOP2B KDM1B H2AC4 ARL4A HELZ TRIB3 WWC2 RPS23 RPS20 NOM1 RPS12 KDM5B PIAS1 TFDP1 IPO7 EIF5 DDX17 CCT6A WDR18 NSUN2 RANBP2 WDR12 RPP25 INO80C PRPF40A ZBTB24 E2F6 PPIL1 RIF1 NOP56 SFPQ PPP6R1 YWHAG KIF18B SERPINF1 UTP6 SP3 ZMYND8 OSBPL8 POLR2A KLF1 NPM3 CHD8 DDB1 JADE2 RPL23 SMARCD2 KLF16 HSP90AB1 RUVBL2 GTF3C4 RBBP8 MECOM TASOR NCAPG2 RAPSN E2F7 WDR37 OGT ZFP64 KDM5C SS18L2 RPL7 RIOK2 ZNF629 CDC73 GTF3C1 NPM1 INO80E WAPL GSE1 LARP4B HNRNPD RBM7 MLLT6 MCM4 ERCC1 FAU HNRNPH1 ZBTB43 RPS18 GEN1 MIER2 ABL1 HDAC3 NSD1 FRG1 ZNHIT3 PPP3CA PFKP IPO5 RPL7A HNRNPK WDR82 ANKZF1 RBBP5 ZWINT RAD18 FYTTD1 ARFGAP2 RPL22 RPS9 FAM204A PPP1CC PCDHGA2 CLASP2 ELP1 MPHOSPH10 CTCFL KPNB1 CLASP1 PPHLN1 VTN SETX LRIF1 NCCRP1 MTOR SAA4 PRRC2A RPL36AL UIMC1 AUNIP RPL10A PLD1 HUWE1 IGLL5 VAPB RPL5 POLR2E SMC4 GTF2H3 CENPC PCGF6 CDK1 AP2A1 TUBB6 BACC1 TUBB1 SSBP3 H1-1 RPS25 ASH2L ACTR2 TTLL4 HSPH1 PRR14L GATAD2B CHAMP1 PNP WIZ TAL1 SAGE1 ZNF548 SCAF11 MTO1 ZNF616 SETD4 DDX27 HOXB4 MEPCE SPI1 ACTL7A PJA2 PSPC1 MCM10 DGKQ ITIH2 EED TOMM20 DDX3Y TRIP6 TGM4 EHMT1 ZCCHC9 TBP RBMX ZNF281 MACF1 WDR74 RFX7 PAF1 RNF112 ERCC2 H1-0 EIF4A1 PRKCA RPS19BP1 DDX21 POP4 PSD4 RFC1 ARFGAP1 RPL30 RPL29 KIF14 CFAP20 GATA1 PINX1 LUC7L2 XPO1 LARP7 ERCC5 PSMA4 RAN BAZ1B ANKRD17 RPL18 RAVER1 SUZ12 PPP2CA RRP12 DTWD2 SETD2 CHEK1 SRBD1 RPS13 NFRKB TAF1C ZFAT CCDC59 ARHGAP21 FASN TRAF4 PCGF1 RPAP3 FLNA POLR2K SNRPD2 CKAP5 BRMS1 TRIP12 MIS18BP1 TUBB2A ZC3H3 EDF1 CDC20 DES ZBTB17 RLF RBM26 TENT2 THAP4 NOC4L RPS19 RPL28 HCFC1 TP73 LAS1L ZFX MINDY4 YBX1 IWS1 TXN ACIN1 TUBA1C SRM SHROOM1 ANAPC1 NFATC3 ZBTB48 UFD1 SMN1 CAVIN2 POLR2B BEND7 ZBTB46 ARID5B KNL1 ZNF292 CPAP ACTL6A CCDC88C FUS NUMA1 ARHGAP19 TFDP2 BMI1 ZNF592 PPP1CA ITIH3 ZNF205 RBM10 RPL26 PRPF4 TRMT2A ARHGEF2 ZNF24 NR3C1 SNAP91 RECQL4 HSP90B1 ATG2B UTRN ZNF521 DDX46 PRPF31 STUB1 EXOC4 PSMD6 NXF2 PDLIM4 H1-5 ENY2 ATAD2 PKP3 RPP40 C3 MAGED2 BARD1 TJP2 RNF220 IQGAP3 KLF3 VCP DNAJB1 SRSF3 WDR36 BAG2 ZBTB2 OIP5 HSPA9 BUB1B ZMYM4 WRN DDX3X RPL27 ZNF692 HBB CCAR2 INTS5 GNL3 PCBP1 PHRF1 TICRR IQSEC2 SMARCA1 TFPT SEC16A DNAJB2 EP300 ARMCX5 BOP1 CBFB WDR62 TBR1 GZF1 VARS1 ZNF35 ZNF148 CDK13 ZBTB44 RPS2 ATP5ME ETAA1 ZNF652 FAM76A HJURP ZNF92 LDHA TPX2 SPIN3 KIF18A ZNF451 MGA MBD6 NR2F1 ZSCAN25 RPS14 NOL9 ZFPM2 FAM199X CTCF TRPC4AP SF1 WDR77 NBN STEEP1 BYSL NCF2 NOP53 PPIL3 TSR1 ESS2 ZBTB7A KDM2B CSNK2A2 RESF1 EPB41L5 CCDC88A ALPK3 PPP1CB ABR RPL35A MARCHF7 RPL21 RFC2 HAUS5 ZSCAN26 NSD3 SMARCC2 ZNF394 RPS15A ZC3H11A ZNF282 ZC3HAV1 CDCA2 RPL4 EME1 RICTOR F5 ZBTB10 RPL13A HSPA8 POLE COL14A1 RAF1 H2BC3 ZKSCAN8 ZNF638 IK ARCN1 CLINT1 ZNF318 PSMB6 CUL2 IFT56 AKAP8L PALB2 UTP11 TAF1B ZFPM1 ADAM10 TRIM28 VPS11 CBX1 ZNHIT6 FAM53B CCT3 KIF2A NOL7 DNAJB9 MLH3 FLNB CIAO2A ZXDB PPIL2 SATB1 ACSL1 IKZF5 SMC1A NOL10 KIF23 CDCA8 MVB12A TAF1D ATAD5 YY1 NSA2 KIF2C ECT2 DDX52 BAP1 HES6 EXOSC10 HBG2 EHMT2 GFI1B CBX6 RPL17 DDX50 HDAC2 TAF7 RPS27 TRIM25 PHF14 ZNF212 ANKRD12 REV3L KANSL1 ZNF526 RBM4 RPS27L HIRA FANCM RPS8 PKN3 PWP2 TYK2 FOXJ3 ASTE1 PRPF8 MTBP ZFP1 SATB2 ABT1 ZSCAN31 CCDC91 CBX4 RBM39 EPS15 RDH12 GAPDH DNAJA2 KIF11 RIMBP3 MLF1 ISYNA1 DVL3 CHD6 MTA1 GSDMB INTS14 RPL35 RCL1 HP1BP3 BUB3 RPL19 DNTTIP1 RPS24 RPL3 MTCL2 TLX1 SPEN RPL10 ZEB2 NSUN5 DOT1L HSPA1L PHF2 MIS12 MAD1L1 GNL3L MRE11 PARP1 PRDM10 THRAP3 HAUS3 MAP1A PHF8 TARDBP EML3 POLR3B AHNAK ADNP CDKN2AIP ZNF3 RASSF5 RPS10 MYC STK38L PROSER1 SAR1A RIOX2 DNAJB6 DNAJB5 RPS16 PPP1R15B BCL7C AKAP8 HNRNPUL1 RFC5 DDA1 ISL2 HNRNPR DNTTIP2 UBR5 BCL7A ZFC3H1 INTS2 YWHAZ MSL3 RPL26L1 PHC2 ZBTB33 LTV1 DDX41 FLNC TTC3 NUP107 NAT10 THOC2 RNF10 TROAP JUN PDLIM7 UTP14A NKAPL QSER1 PPP1R35 RPL8 ZNF574 HAUS8 SNRNP200 H1-2 LYZ PKM PRMT5 ZKSCAN1 MACC1 KIF1A CHD1 POLDIP3 IQSEC1 REST SMG7 NUP214 CARMIL3 PLEKHG4 MCRS1 CDSN BRCC3 ZNF579 YEATS2 RPP30 AHCTF1 HBE1 OSGEP DPF2 HNRNPUL2 RNF214 MCPH1 YTHDF1 NRIP1 RPL18A ZNF239 SMCHD1 TUBA4A GTF2H4 NFIA SP1 RPAP1 POFUT3 SECISBP2 ARHGAP11A SERPINB9 DDX20 FARSA PI4KA GTF3C2 SYNRG RRP15 PRPH MBD4 SMARCA4 URB1 USP7 CHTF18 RPL14 NET1 MASTL RPS5 RPS4X HEATR1 BLTP3A NOB1 RFX1 NOP14 PSMD3 CDC45 ANKHD1 LUZP1 LTF ZNF391 SUMO1 N4BP2 FLYWCH1 ERCC6L TRAPPC3 CDK9 GTF2H2C MED12 GTF3C3 ZNF397 ZFP91 DIMT1 ZNF444 SPAG1 ZFR ZNF787 PARN INTS8 EIF4ENIF1 SAP130 EWSR1 EP400 PPP1R10 PTBP3 COPA DHX15 ADAMTS5 PHF10 THAP11 SENP6 RPP38 RMI1 MAP1B SGO2 MSANTD4 CDYL ICE1 POLK ATP5F1B BLM WDR45 BCORL1 KAT8 TAF1L EEF1A1 U2AF1 HAX1 MTA2 RNF169 KAT7 BCR INTS1 SYNCRIP CCDC8 TBPL2 DNA2 INO80 HSP90AA1 AFP LIN9 DCAF7 NUCLEOLIN ZNF273 AHDC1 LSM14B TJP1 APOE DNAJC9 EIF2B4 BRIX1 ARVCF NAV3 MYBBP1A TADA1 DNAJC21 ZKSCAN3 HASPIN ZBED6 LDB1 MAZ TEX10 PAN3 ACTA2 SMARCE1 PARG SINHCAF UBN2 TRIM38 SNRPD1 SLF1 BRD7 UBTF KHDRBS1 NEK9 ATP5F1A TARS2 RPS3 SKI NFIL3 ZNF445 SETD5 OTUD4 A2M SLX9 FBRS MYBL2 GEMIN4 NHSL3 FBXO28 DNAJC7 ZMYM3 ZBTB21 ZNF143 ESF1 ZBTB40 RPL11 ZC3H6 RANGAP1 TPD52L1 BAZ1A MTMR14 TPRA1 ANXA2 DBF4 TET1 CSNK2A1 SMC1B IMP4 METTL5 DCLRE1A EZR MSL1 CHD9 DGKI EDEM3 RPS7 ESRRA KDM6B MKRN2 ZBED4 HNRNPH3 ZCCHC8 BRPF3 NGDN MEN1
Column: pgen.1008463.s016.xlsx-K562_NPM-MLF1-Gene_Symbol

Genes (246): RIN3 PRR35 C11orf21 KCNN4 PRTN3 USP17L5 OR6V1 WAS MS4A2 FZD3 S100A4 EVI2B PTGS2 DZIP1 TBC1D10C ZNF91 FCGRT FBXO2 DDIT4 PLXNC1 SIGLEC10 RINL CACNA2D4 INPP5D TSPAN32 FAM120AOS ITGB2 C2 NEIL1 TNFRSF14 GGT5 ITGA4 INHBE STAP1 PPP1R27 PRSS57 GARIN4 HDC MAN2B1 MS4A3 CITED1 CSPP1 THEMIS2 FBLN2 CD37 DEUP1 ACSL5 LIPE ACP3 CLIC3 RPL3L GAGE12H SLCO4C1 CSF3R RELN SEMA6A SLC16A3 IFITM2 TVP23A CEACAM18 SIGLEC12 RGS14 PLLP ATAD3C ITGAM TMEM65 CERS1 RAB34 ANKRD44 GPR174 SYTL1 C3 FGD1 LIN28A TNFSF13B SUSD2 BICDL2 MXRA8 PLXND1 TRIM73 TTC9C SLC26A1 ANKRD20A1 ANXA3 TRAPPC11 TEX19 PRM3 IRAG2 PLSCR4 OR52H1 MS4A4A TBXAS1 TRPC3 BTBD6 DOCK10 DHX58 RPL35A ARHGAP9 BMP6 NADK MASP1 CILP2 PTPN6 INPP5J TENT5D ARHGAP4 EFNB2 PEAK3 NONO TBC1D2B APOBR IGFLR1 COL1A2 GPR85 LGMN NPM1 U2AF1L4 MYL6B SMPD3 SIRPA ZNF563 FLVCR2 LOXL3 SETD7 CARD9 SH3BP2 ZNF853 KLF8 PRDX1 HCLS1 GPR52 RRP7A C11orf52 TMF1 NXF3 SLC52A3 TBX20 NPY1R GAGE13 FARP1 ADGRB3 EMILIN2 RNASE6 SOX13 PLXNA2 PCDHB9 SLC4A3 CD7 TRANK1 ICAM3 VSIG10 TANK SPACA4 NDUFC2 GPR132 TYROBP PRG2 SLC16A9 NCF4 CFI FCRLA LAMB1 ZNF497 IGSF10 SPI1 LRRC25 TNFAIP8 CYRIA RAB25 CRB2 ADAMTS9 DACH1 KRT86 RAB20 CUZD1 WDR45 HEXIM2 SLITRK1 CTSS ROBO2 CA14 SIGLEC11 NKX3-2 CEBPE GBGT1 PDLIM5 TNFSF13 DOCK2 AIF1 MS4A6A PRSS8 HECW2 ZNF100 IL32 COL14A1 ACOT11 MYOZ1 CTSV CFP PNCK PLAU HFE CSF2RB APBB1IP SEMA4A HIVEP2 OR9Q1 DNAAF19 SELPLG FAM90A1 SMARCAD1 PLOD2 ZNF85 GSDME CORO1A NFATC4 CHST3 BATF2 VCAN SLC8B1 SYT10 ANKRD37 AQP7 DRC7 IL12RB2 MTCH1 DENND1C ACTL8 FEZ1 ZNF557 CYGB RASGRP4 PALD1 ATP8B4 KRT14 CD3G PURA ACP5 ADRB1 SLC30A3 EPX ZFHX3 PLD1 NEO1 IRF5 ID3
Column: pgen.1008463.s019.xlsx-Downregulated_genes-Downregulated_genes
Caption: ≥ 1.5 in the NPMKD cells were considered for further analysis (S6C Fig and **S4 File**)  Complete list of genes with Log2 Fold change expression variations ≥ 1.5 in the NPMKD (shNPM), identified by AmpliSeq analysis.(XLSX)  Click here for additional data file

Genes (385): SRGN MT1X APOD SH3RF1 PMEPA1 TRIM61 PROKR1 BMX GABRG1 SHANK1 TLR5 CELF5 AFAP1L1 MINAR1 ATP8A1 VENTX NXPH3 LGI4 ZNF844 WNK2 PABPN1L AKT3 FCGR2B DUOXA1 KBTBD13 PCDH9 SSX3 RAET1L TBC1D16 SRCIN1 OR52A1 IGSF11 LIPT1 ARSL PAEP ZFP30 NOXO1 PRSS53 TWIST1 CECR2 ZAR1 SUSD4 H4C13 CPNE5 GNAO1 B4GALT6 CAPN5 ZNF569 METTL22 TMEM170B TRIM15 ZNF662 F2RL2 RAB38 COMMD7 GCNT2 PDE11A LPAR5 C12orf75 VEPH1 ADAMTS10 MAGI1 GNAL JAM3 SH3TC1 FREM1 ZAP70 PI16 KRT79 SYTL5 TP53I11 HBEGF IL9R RALGPS1 EPB41L3 ZFHX4 FAM228B RTL8B STOX1 DCHS2 GLTPD2 IFI16 BRINP3 SLC44A1 PLAT STEAP2 ADRB2 CYP2E1 GEM FREY1 RCAN3 FAM167A CT55 TLNRD1 CYFIP2 TAS2R41 SPRR2D ZNF43 H2BC1 CPAMD8 ZNF331 RBMS1 EVC COL6A1 SSX1 GPR62 RECK RAB3B GIMAP2 ENAH LSMEM2 GABBR2 COL23A1 TNF EPHB6 CRYBA2 INSR GPAT2 ERVFRD-1 PLPP5 SIGLEC9 TFF1 COL15A1 SPATA22 GAREM1 RPS27L AMIGO2 ITGB3 TIMP2 PROX1 TFPI2 TMEM108 KCNH5 FHL2 TINAGL1 EDARADD GPRASP2 NKX2-2 ABTB2 TC2N EXD3 CCDC180 ZNF93 CDH12 SLC30A4 H2AB1 GFRA3 UPK1B WWC1 LIPA RHBDL3 PAGE2 PAGE4 SLCO2B1 PCDHB15 KHDC1L CATSPERB PLEKHG3 JAG1 SYT3 ITGA3 EPS8 ARHGEF16 LGR6 SH3GL3 LNX1 CACFD1 ZDHHC23 ASB9 WIPI1 DLGAP3 CDK14 PI15 DUSP6 SSH3 PTHLH SERPINE1 COL21A1 CARMIL1 ULBP3 PDE2A GPC1 ZNF461 RAB6D SLC24A2 PCDHB2 POU6F2 SVIL RASAL2 SEMA3E RNF17 TSPOAP1 ARHGAP28 MYLK SOD3 ARMH4 MYLK2 SAXO2 GAL3ST1 PLEKHB1 COL4A5 DUOX1 YAP1 EN1 C19orf38 PAK6 TIPE2 PLCB1 RBPMS2 CSPG4 FITM1 SLC35F3 GRAMD2A CARD11 PRAP1 B3GNT6 TAC3 TRAM1L1 RGS9 SCN8A CUBN SPARC CDH22 ARHGAP30 MYO3B OR52A5 PAGE5 SELENOP PTPN14 BAG5 MYH11 NDN AKR1C3 CCR7 NNMT AGMO EGR2 DAB2 AGAP2 CCL2 ABCA8 LRRTM1 DCAF4L2 ZNF607 GNAZ CASZ1 PTPRN MDGA1 NOX5 CABLES1 RETREG1 SIGLEC14 AKAP12 ENPP1 DNAJC15 DEPTOR MAP7 GJA4 EGR3 GPLD1 CCR4 DENND3 MTARC2 HOXD4 PRDM9 SH3BGR CARMIL3 ZBTB22 CFAP44 LRRC4B NKD1 NKPD1 FCER1G SCN9A SLC6A19 SPAG1 OR2Z1 EPB42 KHDRBS3 PTGES SLC6A16 HTR1D PLA2G4E EVC2 C19orf12 PRR9 CDKN1A OR2A42 SMIM24 ZFP37 ATP1A3 UBTD2 CD226 MAGEA4 TMEM221 HEG1 ZNF345 OR2AT4 NKD2 GAS2 OR2AG2 ETV2 DIRAS3 ENTPD3 CPA2 CD14 RAB15 PPFIBP2 UBASH3B IL21R GPATCH2 RAB27B ANO5 ABCG4 SLAIN1 ZNF502 MAGEB1 RLN3 ESAM PARP11 TSPYL6 MEIS3 WFS1 BTBD3 MANSC1 RAMP1 DUSP4 GABRQ ULBP2 LPCAT2 CCDC68 GUCY2D CMTM8 TENT5A MORC4 DTX4 TIMP3 C3orf80 CALB1 TSPAN6 ACTL9 UNC13A DUOX2 SDR42E1 CIBAR1 COL6A2 FAM111A PPL CHD5 OR52I1 NYAP1 BCL11A SYNE2 GRIN2C FGF5 OVOL2 CAMK2N1 ACTC1 CPXM1 B3GNT3 APLNR IFT27 TPD52 CDC42EP2 TUBA3C KIF2A MAPT TESPA1 VGF SESTD1 EML6 CDH26 SCIN ADGRA3 ATP1B1 LCA5L HAS1 UBE2E2 CACNA1H GLB1L3 TMT1B DENND2B OVGP1 MFNG PRAG1
Column: pgen.1008463.s019.xlsx-Upregulated_genes-Upregulated_genes

Paper: PMC6853375 (part 2 of 2)
